Gene lists read by software from the paper's tables and supplementary files (Rummagene). Names were converted to human gene symbols, whatever the organism studied; row order is not kept.

Genes (7): SMARCB1, KMT2A, RET, NF2, ERBB2, CTNNA3, RREB1
Column: 10689_2025_Article_505.nxml-Table_1-Gene

Paper: PMC12628404
